Paper: PMC9434796
Source: Rummagene, which extracts columns of genes from supplementary tables. Genes are given as human symbols even where the study used another organism, and not in the table's order.

Column: Table_1.docx-0-90_genes
Caption: of 500–1,000× (49), and 90 genes related to lymphoma were used for subsequent analysis (**Supplementary Table S1**)  Click here for additional data file
Genes (15): ALK, BCL6, CCND1, CD79A, CXCR5, ETV6, GATA3, IRF8, KLHL6, MTOR, PCLO, PLCG2, SETD2, STAT5B, TNFRSF14

Column: Table_1.docx-0-90_genes_1
Caption: of 500–1,000× (49), and 90 genes related to lymphoma were used for subsequent analysis (**Supplementary Table S1**)  Click here for additional data file
Genes (13): ARID1A, BCOR, CCND2, CD79B, DDX3X, EZH2, GNA13, ITK, MYC, PRDM1, SF3B1, STAT6, TP53

Column: Table_1.docx-0-90_genes_2
Caption: of 500–1,000× (49), and 90 genes related to lymphoma were used for subsequent analysis (**Supplementary Table S1**)  Click here for additional data file
Genes (14): ARID1B, BIRC3, CCND3, CDKN2A, DNMT3A, FAS, ID3, JAK1, MYD88, PDGFRB, PTEN, SGK1, SYK, TP63

Column: Table_1.docx-0-90_genes_3
Caption: of 500–1,000× (49), and 90 genes related to lymphoma were used for subsequent analysis (**Supplementary Table S1**)  Click here for additional data file
Genes (14): ATM, BRAF, CDKN2B, EP300, FBXW7, IDH2, JAK2, KRAS, NOTCH1, NSD2, PHF6, RB1, SMARCA4, TCF3

Column: Table_1.docx-0-90_genes_4
Caption: of 500–1,000× (49), and 90 genes related to lymphoma were used for subsequent analysis (**Supplementary Table S1**)  Click here for additional data file
Genes (15): B2M, BTK, CD28, CREBBP, EPHA7, FGFR1, IKZF1, JAK3, MAP2K1, NOTCH2, PIK3CA, RELN, SOCS1, TET2, WT1

Column: Table_1.docx-0-90_genes_5
Caption: of 500–1,000× (49), and 90 genes related to lymphoma were used for subsequent analysis (**Supplementary Table S1**)  Click here for additional data file
Genes (9): BCL2, CARD11, CD58, CXCR4, ERBB4, FOXO1, IRF4, KIT, MATN3
